Paper: PMC7695861
Source: Rummagene, which extracts columns of genes from supplementary tables. Genes are given as human symbols even where the study used another organism, and not in the table's order.

Column: 41467_2020_19690_MOESM7_ESM.xlsx-Figure_3g-Unnamed_2
Genes (5): C9, C5, C4A, C7, C6

Column: 41467_2020_19690_MOESM4_ESM.xlsx-CBE_sgRNA-Unnamed_5
Caption: a On-target editing in HEK293T cells by 20 CE-ABE variants at Site**1**  Supplementary Data 1
Genes (9): CYP4F22, GPC3, TP53, ABCD1, PAH, POLR2A, DNMT3B, ETFDH, ADAR

Column: 41467_2020_19690_MOESM4_ESM.xlsx-ABE_sgRNA-Unnamed_5
Caption: a On-target editing in HEK293T cells by 20 CE-ABE variants at Site**1**  Supplementary Data 1
Genes (13): GAA, MSH5, BAG6, TTR, EFNB1, ATP7B, COL9A2, RPE65, CLIC1, ALAS2, ABCA4, C6orf47, PRB3
